Source: Rummagene, which extracts columns of genes from supplementary tables. Genes are given as human symbols even where the study used another organism, and not in the table's order.

Genes (10): STAT3, STAT6, RORC, RPS18, TBX21, STAT4, NR4A2, STAT1, GATA3, FOXP3
Column: 12974_2018_1248_MOESM3_ESM.docx-0-Gene
Caption: and total RNA was extracted by PerfectPure RNA Cell Kit™ (5 Prime GmbH, code 2**3**)  Table S2. Real-time PCR conditions. (DOCX 24 kb)

Paper: PMC6044047
